Paper: PMC11660530
Gene lists read by software from the paper's tables and supplementary files (Rummagene). Names were converted to human gene symbols, whatever the organism studied; row order is not kept.

Column: GLIA-73-57-s001.docx-0-Gene
Genes (14): TRPM3, HOPX, CLPS, SDHA, GAPDH, TNNT2, FOXG1, MYF5, DCX, AQP4, NFIA, OLIG2, TBP, PHOX2B

Column: GLIA-73-57-s002.xlsx-STab4A-Subcluster_Markers-Unnamed_8
Genes (53): SYT4, ALCAM, SERF2, TMOD1, B2M, VIM, PTN, TNFRSF12A, PRPH, SCG5, TRH, BDNF, SV2C, STC1, NEFM, PHOX2B, ISLR2, SOX4, UCN, IGFBP2, NFIB, GPX3, PLXNA4, LIFR, IL6ST, SCRG1, ANXA2, S100A11, SLC5A7, SCG2, ZFHX3, PRUNE2, SST, IFI16, GSTP1, PCP4, PTH2, RBMS3, NKX6-2, NEFL, FTL, ISL1, ELAVL2, RBFOX1, JAK1, SLC18A3, RBP1, PPP1R1C, NNAT, PCSK1, FGF13, ELAVL4, S100A10

Column: GLIA-73-57-s002.xlsx-STab4A-Subcluster_Markers-Unnamed_16
Genes (801): HLA-A, DDX17, ATP6AP2, GOLGA2, NIBAN1, EIF6, PCBD1, PEG10, FBXO32, GABARAPL2, LMO4, BMERB1, CDKN2A, GLG1, F3, NXPH4, NDUFAF8, UAP1, SRPX, CFL1, LXN, GNG11, TXNDC17, ARLN, SARAF, HSPE1, LRPAP1, JUNB, TNFRSF25, STRA6, SYT1, NDUFB10, TIMP1, SCG3, RBX1, TMA7, TMEM132A, CALR, NREP, MRPL52, MICOS10, HSP90AA1, PRPH, COMT, SELENOW, LTBP2, NACA, MMP14, FAU, GALNT3, SLITRK6, PTGES, PAPPA, WDR83OS, ETHE1, TOMM7, TLE4, ENO2, ALDOA, CHCHD10, TMSB10, SAA2, RTN3, SNAP25, TTC14, ALS2CL, TBCA, NME4, FIS1, NEFL, GNAO1, TPBG, MAN2A1, COXFA4L2, CPE, GANAB, ITGA6, COX5B, CACYBP, ATP2B4, ANAPC11, FBXO2, VPS13C, P4HB, ELAVL3, LIPH, SEMA7A, LIF, UCHL1, PMEL, PHLDA2, CADM1, P4HA1, EPHA2, TAGLN, NOP10, APP, H2AJ, MCAM, CILP, MLLT11, TMEM256, STMN1, TAGLN2, MMP7, ANXA2, KRT17, HYOU1, SLC34A2, SOX11, SERPINF1, IGSF3, PDIA6, SYT4, MRPL51, TFRC, UGCG, NSG1, MANBA, PPDPF, GOLGA8B, NEDD8, WSB1, TENM3, ATP5MF, HMGCR, SLC22A17, PTMA, GPX4, CALCB, VCAN, RUNX1T1, AURKAIP1, COMMD6, TIMM13, PHPT1, PTPRU, SIN3B, MAPT, KCNN4, TNFRSF11B, PLD3, FBN1, IFI27L2, TGFBI, CFTR, TCEAL2, COL4A1, FAT1, FTL, KLC1, SLC6A14, SLC2A1, THBS3, RTN1, LNPEP, NPEPPS, BRK1, PBXIP1, AP2S1, RACK1, APOE, UQCRH, NFAT5, BEX3, SYT11, CAVIN3, TGFBR1, CREG1, TMPRSS11E, TPD52L1, COX6B1, SLC25A6, EEF1B2, MME, S100A1, PPP1R14B, RSRP1, PRDX5, H2AZ1, MZT2A, KIF5C, ITGB1, PPP6R2, UQCR11, ANK2, ASS1, ATP6AP1, MSMO1, MMP2, KRT7, RFK, ATP5MG, RBM5, CDK2AP2, STC1, PRP4K, LTBP3, JPT1, SEL1L, ATP2C1, ATP11A, DCTN3, TM9SF2, CTXN1, IER3, COX20, GLB1, CCN1, NCAM1, LAMP1, PALLD, COL11A1, VAMP2, RBM6, COX7A2, LAMC2, FST, DYNLRB1, LENG8, MRPL41, BRI3, RHOC, CST6, ATP6V0E2, S100A10, AGRN, MAP2, GALNT2, EDIL3, KIDINS220, ATP5PF, SLC17A6, THBS1, ATP6V0B, FABP7, CKB, CEBPD, COL2A1, AREG, LDLR, CALM3, PTPRZ1, CAMK2N1, GCHFR, RRAS, BMP1, BEX4, CRABP2, SEC61G, CALM2, NNMT, UBA6, NABP1, NAA38, PIEZO1, EAPP, C19orf53, GJA1, GSTP1, KRT8, ADAM10, PSME2, PCYOX1, SERINC3, RNF7, GOLGA8A, TAC1, GNG4, SBK1, DDX5, RSPO3, CST3, PKIA, SNRPN, ICAM1, SLC39A10, EGFR, BAG3, BTG3, TNK2, MZT2B, IGFBP4, COL9A3, RTN4, GRN, CAST, TUBB2A, BBLN, S100A6, ITGA7, SLC38A1, NKTR, VMP1, MAGI1, LGALS3, SH3BGRL3, TCEAL5, CD46, PTPRK, SUCO, TMSB15A, SEC61A1, IGFBP5, GNG2, SPTBN1, CTHRC1, FILIP1L, SERPINE2, COX5A, ATP5IF1, KRT18, ITM2C, LAMA5, IL32, DCX, C12orf75, UGP2, SON, ANXA5, MRPS21, ITGAV, HMGA1, CTNND2, GDI1, ECE1, ABCA1, ERO1A, DCLK1, TMEM106B, LMAN1, GSTA1, SLC2A3, CLSTN1, SLC26A2, POLR2L, CDKN2D, SLC12A2, SQOR, TXN, MCUB, LIPA, LAMB3, COX14, ATP5ME, COXFA4, NDUFS5, COL4A6, RBP4, ATP2A2, CANX, CSTB, CD109, PKIB, FTH1, APLP1, RTL8C, KIFC2, BNIP3, ITPRID2, PGLS, MPZL2, RAB3B, MYADM, DCBLD2, TRAPPC1, MAP1LC3A, TMBIM6, NANOS1, TMSB4X, F2RL1, SULF2, GNG3, UBA52, COL4A5, PLXNB1, CXXC5, ITGA3, PDIA4, GPM6A, DBNDD1, PDLIM4, LAMB1, SEC11C, GALNT7, UBL5, CARHSP1, SVEP1, TMEM59L, VAMP8, PCSK1N, INHA, CTSD, ATP1A3, MAPK8IP3, S100A11, HACD2, GNG5, RAB32, TPT1, EIF1B, PFN1, TSPO, MRC2, EIF1, RAN, TRIM36, SPTLC2, MYL12B, SPRING1, DDT, COX8A, WLS, NDUFA2, PAK3, GAS6, ATP5MC1, RAB25, MYL9, SPARC, ANKLE2, DYNC1H1, KRT10, IGFBP7, PTPRF, REEP1, SAT1, LAGE3, AP1G2, H1-2, DSP, THSD4, KRT81, SLC44A2, SLC38A2, TAGLN3, PLAUR, SPTSSA, CRYAB, LOXL2, PERP, GOLGB1, PFDN5, NRP2, DPYSL2, SELENOI, SYT14, PXDN, BTG1, ACTB, DSTN, MDM2, TMEM245, ACTG1, PDIA3, CLDN7, ADAMTS6, AKAP12, ATP1A1, ISG20, ID3, MT1M, RAB15, CNN3, CIAO2B, NDUFS8, SDC1, MYO1B, APRT, LAMTOR4, IGFBP3, MYL6, ARHGDIG, ATP10D, DPYSL3, HDAC7, NAALADL2, RAC3, CD44, PNRC1, ZNF428, PHLDB2, SNU13, SCAND1, CRIPT, GABRB3, S100A16, EPB41L2, CALM1, EXPH5, MAP1B, STMN2, TPM2, DMKN, CCNL2, YWHAG, VTCN1, ECRG4, PNISR, TPI1, DBI, GFRA3, PROM1, TSC22D1, DAG1, SOD1, CRIM1, OBSL1, ITGB8, MGST3, ADAMTS14, F11R, NNAT, NDUFB4, ATCAY, GPRC5A, PGRMC2, PLXNA3, GPC1, COL1A2, SERPINA1, TUBA4A, SCARB2, COX7C, COL17A1, SPG7, CLTA, OXTR, SCG5, TM9SF4, HSPG2, DSE, CRMP1, TNFRSF10B, COPS9, ATP6V1F, ATP5F1E, STT3B, SCG2, TNFSF15, MUC16, MT1F, HPD, ZNHIT1, ARL2, CEMIP, GLIPR2, SERPING1, SEMA5A, NDUFB2, SERINC1, PAFAH1B3, MT1E, PTK7, SIL1, TESC, DNAJC12, EIF3K, EPCAM, C6orf15, MT1G, INPPL1, TMEM213, OST4, PFDN2, CALCA, S100B, DNAJA1, ID1, BEX2, TSTD1, SDCBP, MYO6, NEFM, MT2A, SF3B6, DST, FKBP10, SREBF1, MBOAT7, GPX3, PABPC1L, KRT19, ENC1, SLIRP, MYL12A, EPS8L2, ITM2A, SERF2, ACTN1, COL5A1, RNF181, TINAGL1, DYNC1I1, COL18A1, HINT1, SLC75A1, LAMC1, CDKN1A, SNRPD2, MACF1, APLP2, LIPG, TUBB2B, NTS, FKBP1A, UQCR10, DOCK5, UQCRQ, MPRIP, COL4A2, COL11A2, SRSF5, CD9, CHI3L2, CHI3L1, CLK1, WFDC2, NCS1, SFN, ROMO1, MGP, SLC1A6, GPX1, CHCHD5, CLDN10, INAFM1, ENDOD1, CLIC4, OLFML3, OGA, SCN3B, LGALS3BP, FHL3, HSPA5, TUBA1A, SAA1, KIF1A, TSPAN14, ARPC2, BTF3, PEBP1, VGF, KIF5A, CCDC14, PCSK1, GNS, H3-3B, EMP1, NICOL1, RNF213, DYNLL1, PTPRN, SNCG, NSG2, CCL2, BEX5, ITPR3, PRRG1, PSAP, NR3C1, ANK3, FXYD6, SLC7A5, VKORC1, ATOX1, BASP1, HNRNPH1, DNER, IGF1R, HSPB1, NHERF1, GSTO1, CNIH2, INA, HIGD1A, VIM, C19orf33, DSC2, GAP43, ATP5MC2, CPD, DHRS11, VEGFA, TAF1D, KRT6B, SUB1, RBP1, PPP2R2B, BEX1, S100A2, SOD2, CSNK2B, DDR1, TMTC3, ITGB4, FLNC, TACSTD2, ITGB6, PREPL, ELOB, TRH, ANGPTL4, RUNX1, SV2A, CDH1, NUCB2, CDC50A, MT1X, PLAAT3, ARGLU1, RDH10, TFPI, LAMA3, SLC17A5, ATP5MJ, SPINT1, LGALS1, TPM1, FLNB, KLK6, N4BP2L2, ATP1B1, PRKCSH, PLEC, SERPINE1, HSP90B1, HERC4, ATP5MK, ARPC3, LPCAT2, PTGS2, AP1S1, SEMA3C, INHBA, IGF2R, AHNAK, TNNT1, ANO6, SMTN, YWHAH, CAPN6, VPS13A, ULK1, STMN4, C12orf57, ENO1, PDLIM1, ADAM9, FBN2, PLOD2, ELOVL6, CAPG, ALDOC, ATP6V1G1, ID4, SLC38A10, TSPAN1, PLAU, TTC3, NUPR1, DSG2, RUFY3, CLDN4, SORT1, ITGA2, DIP2A, CDC34, PLXNB2, TMEM63A, MARCKSL1, HMGN3, LSR, RPN1, OCIAD2, SLCO2A1, SUN1, STX16, NUDT3, CTNND1, NDUFB8, CLTB, MSN, SCD, LAMB2, CSRP1, FXYD7, FN1, MYOF, CEP15, NBEAL2, PCDH1, S100A9, GAPDH, TM9SF3, SKIL, S100A13, TUBB, PNKD, TCEAL7, SBSN
